Paper: PMC11249723
Source: Rummagene, which extracts columns of genes from supplementary tables. Genes are given as human symbols even where the study used another organism, and not in the table's order.

Column: fonc-14-1428182.nxml-Table_1-Survival_Parameters; DataSheet_1.pdf-0-Gene; Table_1.xlsx-Table_S2A-Unnamed_13; Table_1.xlsx-Table_S2E-Table_2SE_Summary_of_the_results_of_the_transcriptomic_data_from_the_validation_cohort_Related_to_Figure_4
Genes (6): CD163 ITGAX MTSS2 PSMB5 SAMSN1 TNFAIP2
